Paper: PMC9424128
Gene lists read by software from the paper's tables and supplementary files (Rummagene). Names were converted to human gene symbols, whatever the organism studied; row order is not kept.

Column: v1.xml-Table_3-Index_variant
Genes (11): APOE B3GLCT C3 C9 CETP CFH CFI LIPC RAD51B SLC16A8 VEGFA
